Paper: PMC13577893
Gene lists read by software from the paper's tables and supplementary files (Rummagene). Names were converted to human gene symbols, whatever the organism studied; row order is not kept.

Column: 41591_2026_4578_MOESM3_ESM.xlsx-Supplementary_Table_5-Unnamed_4
Genes (500): ABCB1 ABCB8 ABHD12 ABHD14B ADGRG1 ADSS2 AEBP2 ALDH18A1 ALG11 ALOX5AP ANAPC11 ANAPC5 AOAH AP3B1 AP3D1 APBA2 APEX1 APOL1 ARFIP2 ARID1B ARID5B ARL8B ATAD1 ATF6B ATG13 ATIC ATP5MC1 ATP6AP1 ATP6V0C AZIN1 B2M BAG1 BAG4 BANF1 BAZ1B BCAP31 BCAS2 BCAS3 BOD1L1 BSDC1 BSG BTBD1 BTBD10 BTG1 BTN3A2 BTN3A3 BUD23 C1orf162 C1orf21 CALCOCO1 CCDC25 CCDC6 CCDC85B CCL4 CCS CCT6A CCT7 CD160 CD226 CD244 CD63 CD7 CD8A CDK11B CDK5RAP2 CDK9 CERS4 CHD3 CHD7 CIRBP CISH CKAP5 CLNS1A CMAS CNOT2 COL6A2 COP1 COPS6 CTNNB1 CTSW CYB5R3 CYCS DCAF7 DCUN1D1 DDIT4 DDX28 DDX39A DDX5 DEDD DENND1B DGKD DIAPH1 DNAJB14 DNAJC19 DNAJC2 DNTTIP2 DUSP1 ECD EEF1A1 EEF1B2 EFHD2 EGLN1 EHMT1 EIF1 EIF2D EIF5A EMC4 EPN1 ERCC3 EXOC2 FAM117A FAM13A FAU FBXL20 FBXO11 FBXW7 FCGR3A FCHSD1 FCRL3 FCRL6 FGFBP2 FGR FKBP5 FLOT2 FNDC3B FOS FPGS FTH1 FTL FXYD5 FXYD7 FYRD1 GLUL GNLY GOLM2 GOSR1 GPR108 GSAP GTF2H3 GTPBP10 GZMB GZMH GZMM H2AC20 HDGFL3 HENMT1 HLA-B HLA-C HLA-E HMG20A HNRNPM HOPX HSP90B1 ICAM3 ID2 IDH3B IFITM2 IFNG IL7R INPP5D ITGAL ITGAX ITGB1 ITPRIP IVNS1ABP JARID2 JUN JUNB JUND KANSL1 KIF5B KIR2DL3 KIR3DL2 KLF2 KLF3 KLRB1 KLRC3 KLRD1 KLRF1 KRI1 KRTCAP2 LAMP1 LARP4 LONP2 LRRC41 LRRFIP2 LSM7 LTB LYN LYPLA2 LZIC MAGT1 MAL MANBA MAP2K5 MAP3K2 MAPK1IP1L MATK MAU2 MBD4 MBNL2 MCPH1 MEA1 MECP2 MED13L MED30 METTL17 MEX3C MGMT MKLN1 MMP24OS MPC1 MT-ND2 MT-ND4L MT-ND5 MTRF1 MYBL1 MYCBP2 MYO6 MYO9B NBAS NCR1 NCR3 NCSTN NDUFB7 NFKBIZ NHP2 NKAP NKG7 NNT NOL10 NR1D2 NR3C2 NSD3 NSMAF NSMCE4A NSRP1 NUDC NUP210 ORMDL3 OSBPL5 OTUD4 PABPN1 PAF1 PARN PDCD5 PDE4B PFDN5 PHB1 PIGS PIGT PIK3CA PIM1 PKN1 PLAA PLAAT3 PLAC8 PLCB1 PLEKHJ1 PLP2 PNRC1 POLG POLR2L PPCS PPM1L PPP2R2A PPP2R2B PPP2R5A PRKAR1A PRKD3 PRPF6 PRPSAP2 PRSS23 PSAP PSMD2 PTGER2 PTMA PTP4A2 PTPN12 PTPN2 PTPRE PUM2 RAB14 RAB1A RAB39B RALGAPA2 RBBP7 RBM26 RIC1 RICTOR RING1 RINL RINT1 RIPK1 RLF RMND5A RNASET2 RNF113A RNF126 RNF220 RNPS1 RORA RPAP3 RPF1 RPL10 RPL10A RPL11 RPL13 RPL13A RPL14 RPL18 RPL18A RPL19 RPL21 RPL23 RPL27 RPL27A RPL29 RPL3 RPL30 RPL31 RPL32 RPL34 RPL35 RPL35A RPL36 RPL37 RPL37A RPL38 RPL39 RPL4 RPL41 RPL5 RPL6 RPL7 RPL7A RPL8 RPL9 RPLP2 RPS11 RPS12 RPS13 RPS14 RPS15 RPS16 RPS18 RPS19 RPS2 RPS20 RPS21 RPS23 RPS25 RPS27 RPS27A RPS28 RPS29 RPS3 RPS3A RPS4X RPS5 RPS6 RPS7 RPS8 RPS9 RPSA RRAGB RRP1B RUNX1 RUNX3 S1PR5 SATB1 SCLT1 SCYL2 SELENOM SERP1 SERPINB6 SETX SGCD SH2D1B SH2D2A SIRT7 SKIC3 SLC30A9 SLC38A10 SLC39A9 SLC40A1 SLC4A1AP SLC9A9 SMAP1 SMG1 SMU1 SNRK SOCS2 SPAG9 SPATA13 SPCS2 SPON2 SPRTN SPTY2D1 SRPK2 SS18 SSBP2 SSR1 ST13 STARD3NL STAT4 STIP1 STOM STX8 SUMF2 SUPT4H1 SWI5 SYT11 SYTL3 TAFA1 TBPL1 TBX21 TGFBR3 TGS1 THEMIS2 THRAP3 TIMM10 TIMP1 TLK1 TLN1 TMBIM1 TMC6 TMC8 TMEM123 TMEM156 TMEM167B TMEM208 TMEM238 TMEM248 TMEM259 TMEM273 TMEM87A TMEM87B TMOD3 TNPO3 TOB1 TOM1 TPT1 TRABD2A TRAPPC10 TRAPPC14 TRAPPC4 TRIM33 TRPM7 TSC22D3 TSPAN32 TTC17 TTC3 TTC39C TUT7 TXNIP TYK2 TYROBP UBA2 UBAP1 UBE2J1 UBE2M UBE2Q1 UBE3A UBR2 UBTF UPP1 UQCRC1 USP11 USP33 VAV3 VPS13B VPS13D VPS36 VPS4B VPS8 VTI1A WASHC2A WASHC2C WDR20 WDR48 WDR55 WHAMM WSB1 XPR1 YPEL5 YY1 ZAP70 ZBTB38 ZEB2 ZFAND6 ZFP36 ZFP36L2 ZFR ZNF107 ZNF146 ZNF217 ZNF638 ZNRD2 ZNRF2

Column: 41591_2026_4578_MOESM3_ESM.xlsx-Supplementary_Table_9-Differential_gene_expression_of_the_dominant_CART_clonotype_vs_the_others
Genes (603): AAMP ABCC1 ABHD3 ABI3 ABT1 ABTB3 ACADM ACAT2 ACO2 ACOT8 ACOT9 ACSF3 ADRM1 ADSS2 AFTPH AHSA1 AIP AKR1A1 AKR1B1 ALYREF ANAPC11 ANAPC15 ANKRD36 ANP32B ANP32E ANXA2 AP1M1 AP2S1 ARFIP1 ARHGAP10 ARL6IP6 ARPC1B ARPC5 ASPM ATAD2 ATAD5 ATG13 ATG3 ATG7 ATOX1 ATP2A3 ATP2B1 ATP2B4 ATP2C1 ATRAID ATXN7L3B BANF1 BAX BAZ1B BCR BDP1 BIRC5 BLMH BLOC1S1 BTBD1 C21orf91 CACYBP CADM1 CAMTA1 CAND1 CAPG CARHSP1 CAT CAV1 CBX5 CCDC14 CCDC167 CCDC186 CCDC28B CCDC90B CCNA2 CCT2 CD38 CD70 CD8B CDC5L CDCA7 CDK1 CDK5RAP2 CDK6 CDKAL1 CDKN2C CDKN2D CDT1 CENPE CENPF CENPK CENPM CENPU CENPX CEP135 CEP57 CHCHD1 CHCHD2 CHMP1B CHMP2A CHTOP CIAO2A CISD2 CKAP5 CKS2 CLDND1 CLIP1 CLSPN CLTA CMC2 CMTM7 CNOT9 CNTRL COMMD1 COMMD4 COPS3 COPS4 COPS9 CORO1B COX6C COX7B COX8A CPNE2 CSGALNACT2 CTCF CTNNBL1 CWF19L2 CX3CR1 CXCR3 CYC1 CYP20A1 DAP3 DAZAP1 DBNL DCK DCPS DCTN2 DDB2 DDX39A DDX50 DEK DENND2D DENR DERL2 DESI1 DESI2 DHFR DIAPH2 DNAJB11 DNAJC8 DNAJC9 DNMT1 DNPH1 DNTTIP1 DOCK2 DPF2 DPM2 DPY30 DUT DYRK1A E2F4 EED EIF4A3 ENO1 ERG28 ERH EXOSC8 EZH2 FABP5 FAM111A FAM50A FANCI FAS FBXL5 FBXO33 FBXO5 FBXW7 FDPS FEN1 FKBP2 FKBP3 GALNT1 GAPDH GART GAS7 GBP4 GFUS GGCT GIGYF2 GLO1 GLRX3 GLRX5 GMDS GNAI3 GNB4 GOT2 GPHN GPRIN3 GPX7 GSDMD GSTM1 GSTP1 GTF2F2 GTF3C6 H1-2 H1-3 H1-4 H1-5 H2AC11 H2AC12 H2AC16 H2AC20 H2AC8 H2AJ H2AX H2AZ1 H2AZ2 H2BC12 H3-3A H3C2 H4C3 HACD3 HAT1 HDAC1 HDAC2 HDLBP HELLS HEXB HIKESHI HIVEP1 HMGA1 HMGB1 HMGB2 HMGN1 HMGN2 HMGXB4 HNRNPA2B1 HNRNPAB HNRNPLL HPF1 HPRT1 HSBP1 HSP90AA1 HSPE1 IDH2 IDH3B IER5 IFI35 IKZF2 IL21R ILF2 INO80E INSIG1 IQCB1 ITGB3BP ITPA JPT1 KIF20B KIF22 KIF5B KNL1 KPNA2 KPNA6 KRR1 LAMTOR2 LBR LGALS1 LGALS3 LIG1 LMNB1 LRRFIP2 LSM2 LSM4 LSM5 LSM8 LTAP1 LZIC MACF1 MACROH2A1 MAD2L1 MAD2L2 MAGOH MAP4K1 MCM3 MCM4 MCM5 MCM6 MCM7 MCMBP MCRIP1 MDM2 MEA1 MED23 MED28 MED30 MFSD6 MIB2 MKI67 MPHOSPH9 MRPL17 MRPL37 MRPL41 MRPL48 MRPL51 MRPL54 MRPL55 MRPL58 MRPL9 MRPS11 MRPS16 MRPS18A MRPS18B MRPS35 MT1E MTCH2 MTHFD1 MYB MYBL2 N4BP2 NABP2 NAE1 NAMPT NASP NAXE NCAPD2 NCAPD3 NCAPH NCOA2 NDC80 NDFIP2 NDUFA12 NDUFA2 NDUFA6 NDUFB1 NDUFB2 NDUFB6 NDUFS3 NDUFS4 NELFCD NENF NFATC2 NGLY1 NIPAL3 NNT NOA1 NONO NOP56 NSD2 NSMCE2 NSMCE4A NT5C2 NT5DC1 NUCKS1 NUDC NUDT1 NUDT21 NUDT22 NUP153 NUP210 NUP54 NUSAP1 NUTF2 ORMDL2 ORMDL3 OSBPL9 PBX4 PCBP2 PCMT1 PCNA PCNT PCNX2 PDE6D PDS5B PEX2 PFDN6 PFKL PFKP PGAM1 PHB1 PHF19 PHF5A PHLDA1 PHPT1 PIN1 PKM PLEKHA2 PLGRKT PLS3 PMAIP1 PMM1 PMPCB PMVK POLD3 POLE3 POLR2I POLR2K POLR3K POP5 PPA2 PPP2CA PPP3CB PPP5C PRDX1 PRDX3 PRIM2 PRPS1 PSMA1 PSMA3 PSMA4 PSMB3 PSMB6 PSMB7 PSMC1 PSMC6 PSMD11 PSMD13 PSMD2 PSME3IP1 PSMG1 PTMS PTPN3 PTTG1 R3HCC1L R3HDM1 RAB11A RAB35 RABIF RAD21 RAD23B RAD51C RANBP1 RAP1GAP2 RBBP4 RBBP6 RBBP7 RBBP8 RBL1 RFC4 RFX7 RHOH RIF1 RMP64 RNPS1 RPA1 RPA2 RPA3 RPAIN RPF1 RPIA RPTOR RRM1 RRP7A RSRC1 RTCB RTF1 RTRAF RWDD4 S100A10 S1PR4 SAE1 SCLT1 SDF2L1 SDHA SEC13 SEC14L1 SELENOT SELL SEM1 SEPTIN6 SESTD1 SGPP2 SH2D1A SH3GLB2 SHMT2 SIVA1 SKIC3 SLBP SLC25A26 SLC25A5 SLC4A1AP SLC9A8 SMC1A SMC2 SMC3 SMC4 SMC6 SMIM43 SMS SNAPIN SNF8 SNRNP35 SNRNP70 SNRPB SNRPB2 SNRPD1 SNRPD3 SNRPF SNX1 SNX10 SPATS2L SPG21 SPIDR SPPL2A SPTBN1 SREK1 SRP54 SRSF2 SS18 SS18L2 SSBP1 SSRP1 STAG1 STIP1 STMN1 STOML2 STX10 SUCO SUMO3 SUZ12 TACC3 TAF9 TALDO1 TBC1D2B TCERG1 TDG TFDP1 TFPT THAP1 TIMD4 TIMM17A TIMM23 TINF2 TK1 TLK1 TMEM106C TMEM14B TMEM18 TMEM208 TMOD3 TMPO TOMM5 TOP2A TOR3A TPGS2 TPI1 TPM4 TPRKB TPX2 TRIM28 TRRAP TSG101 TSPAN5 TTC1 TTC7A TTF2 TUBA1A TUBA1B TUBA1C TUBB TUBB4B TXN2 TXNDC17 TXNDC9 TXNRD1 TYMS U2SURP UBASH3B UBE2C UBE2I UBE2S UBL7 UBLCP1 UBR1 UBTF UCHL5 UFD1 UQCC2 UQCRC1 USP1 USP14 USP33 VBP1 VIM VMA21 VPS25 VPS29 VRK1 VTA1 WASHC5 WBP11 WDR54 XPO1 XRCC6 YAF2 YBX3 YEATS4 YIPF4 YWHAE YWHAH ZBTB32 ZC3H12D ZC3H18 ZCCHC17 ZDHHC12 ZFAND2B ZFR ZWINT

Column: 41591_2026_4578_MOESM3_ESM.xlsx-Supplementary_Table_9-Unnamed_4
Genes (217): AGTRAP AKAP17A AKAP8L AMZ2 ATF4 ATM ATP8A1 ATXN10 BAZ2A BCL2 BNIP3L BTG1 CAB39 CALCOCO2 CAMK4 CAPN1 CARD11 CASP1 CASP8 CCDC47 CCDC91 CCL5 CD48 CD5 CD63 CD7 CDC14A CDK17 CDKN1B CERS2 CNBP CNOT2 COG5 CRIP1 CTSW CYLD CYTH1 CYTIP DARS1 DCAF11 DDX5 DEGS1 DNAJC3 DUSP1 DUSP2 DYNLT1 EAPP EFR3A EIF3B ELF2 EP300 ETF1 ETNK1 EXOC2 FAM117A FAM204A FGD3 FLI1 FOS FOSB FOXJ3 FTL FUT8 FYN GBP5 GNLY GNPTG HERPUD2 HIF1A HLA-DQA1 HSD17B11 ID2 IFITM2 IL10RA IP6K2 IRF7 ITGB1 ITGB7 JOSD2 JUN JUNB KCMF1 KLF2 KLF3 LAPTM5 LDLRAD4 LRPPRC LTB MAF1 MAML2 MAP3K8 MARCHF6 MBP MCCC2 MCL1 MED13 MED4 METTL9 MLLT3 MORF4L2 MPV17 MRFAP1 MSN MT-ND6 NADSYN1 NCBP3 NDE1 NFKBIZ NOB1 NR3C1 NSA2 NUFIP2 OAS1 ODF2L OPA1 OS9 PAG1 PANK2 PARP9 PARVG PBXIP1 PCNX1 PDCD4 PFDN5 PIK3R1 PJA2 PNRC1 PPP1CB PPP1R10 PPP2R5A PPP6R3 PRF1 PRKD2 PRKX PRMT2 PSAP PTPN18 QRICH1 R3HDM2 RAB14 RASA3 RBCK1 REX1BD RNASET2 RNMT RPL17 RPL30 RPL32 RPL34 RPL35A RPS27A RPS6KA1 RSBN1L SAMHD1 SAR1A SCAF8 SCML4 SDAD1 SEC62 SECISBP2 SEMA4D SENP5 SERINC1 SFSWAP SHFL SLC25A39 SLC44A2 SLC75A1 SNRK SNX6 SPOCK2 SRSF5 ST13 ST8SIA1 STAT2 STK10 STK17B STT3B SURF1 TCF7 TGFB1 TGFBR2 THEMIS TMC8 TMEM123 TMEM238 TOMM7 TPST2 TRADD TRAFD1 TRIM22 TSC22D3 TTC14 TUBA4A TXNIP UBAC2 UBE2H UBE2L6 UBE4A UBN1 UBR5 UPF3A VAMP2 VHL VPS26B VSIR WAPL WHAMM WWP2 XBP1 ZBP1 ZBTB1 ZFP36 ZFP36L2 ZNF217 ZNF331 ZRSR2

Column: 41591_2026_4578_MOESM4_ESM.xlsx-Figure_2F-Markers; 41591_2026_4578_MOESM6_ESM.xlsx-Figure_4D-Markers
Genes (7): CD27 CD28 CTLA4 EOMES HAVCR2 LAG3 TOX
